Gene lists read by software from the paper's tables and supplementary files (Rummagene). Names were converted to human gene symbols, whatever the organism studied; row order is not kept.

Genes (5): CD5, CCR4, CD4, CD7, TNFRSF8
Column: main.nxml--Target_antigen
Caption: act as a bridge to stem cell transplantation.23 Current CART approaches are summarized in **Table 1**  CART approaches for T-cell malignanciesCD3CD5CD7CD4CCR4CD30TRBC1T- cell receptor vβ family

Paper: PMC10173171
